Source: Rummagene, which extracts columns of genes from supplementary tables. Genes are given as human symbols even where the study used another organism, and not in the table's order.

Genes (40): CTNNB1, FGF3, FLT4, SRCAP, AXIN1, NFE2L2, ALB, CHD1, RB1, RPS6KA3, CCND1, HGF, CREBBP, EPHA4, HUWE1, CDKN2B, CHD7, NTRK3, ARID2, KEAP1, FGF4, PRKCB, FZD6, RBL2, FGF19, RSPO2, ARID1A, TERT, KMT2C, HNF1A, CDKN2A, JAK3, SMC3, PTEN, ATM, APOB, TSC2, KMT2A, TP53, FGA
Column: oncotarget-07-25087.nxml--Gene_Name
Caption: described the mutational landscape and possible druggable targets in viral-related and viral-unrelated HCC, Table **3**  Comparison of recurrently mutated genes in HCC identified in three large studies in Japan, Korea and EuropeCTNNB1RSPO2AXIN1FZD6ARID1AARID2ARID4bTP53CDKN2AATMCDKN2BCCND1RB1RBL2HUWE1MLL2MLL3MLLCHD1CHD7CREBBPSMC3SRCAPTERT promoterTERTNFE2L2KEAP1ALBAPOBHNF1AFGARPS6KA3FGF4FGF19FGF3EPHA4FLT4HGFNTRK3TSC2PTENPRKCBJAK3

Paper: PMC5041890
